Source: Rummagene, which extracts columns of genes from supplementary tables. Genes are given as human symbols even where the study used another organism, and not in the table's order.

Genes (10): TLR4, TLR9, TLR3, TLR1, TLR10, TLR2, TLR7, TLR8, TLR6, TLR5
Column: main.nxml--Genes; main.nxml--Unnamed_0
Caption: (0.894) was highest followed by TLR6 (0.882) and TLR9 (0.882) respectively (Fig. 1 and **Table 2**)  Observed frequencies of the 10 TLR genes in the four populations. χ2 values were also mentioned where each gene was compared between two populations for any statistical differencesTLR1TLR2TLR3TLR4TLR5TLR6TLR7TLR8TLR9TLR10

Paper: PMC6299856
